Paper: PMC8064231
Gene lists read by software from the paper's tables and supplementary files (Rummagene). Names were converted to human gene symbols, whatever the organism studied; row order is not kept.

Column: aging-13-202871-s002.xlsx-Sheet1-Supplementary_Table_1_The_199_focal_adhesion_related_genes
Caption: 199 focal adhesion related genes were retrieved from the Molecular Signatures Database (MsigDB, https://www.gsea-msigdb.org/gsea/index.jsp) (**Supplementary Table 1**)
Genes (199): DIAPH1 FLNA SRC ACTB RAP1A THBS1 SHC4 PXN RAC2 PPP1CA ARHGAP35 MYLK3 COL11A2 PAK3 AKT1 BCL2 PIK3CG PRKCG BCAR1 JUN CTNNB1 ITGA2B ITGA3 PIP5K1C LAMC2 PRKCB COMP SHC3 PDGFC MYL11 IGF1 COL6A2 RHOA ITGA8 FYN ITGA10 MYLK CRK ROCK2 SHC2 ACTN4 LAMC1 COL5A3 COL1A2 ITGB7 ITGB5 ITGA4 IGF1R PARVB CAPN2 COL4A6 ITGB1 CAV2 MYL10 PAK5 PARVG RAF1 RAC3 ERBB2 VASP COL2A1 TLN1 BIRC3 COL6A1 PGF COL4A2 PTK2 ARHGAP5 RASGRF1 PTEN CDC42 TLN2 PRKCA PIK3CD VEGFC FLNC DOCK1 FLNB VAV1 PPP1CB KDR SOS2 THBS3 COL5A1 PIK3CA GSK3B VAV2 MAPK10 ITGB4 AKT3 MYL5 MYL12A MAP2K1 TNXB LAMB2 PAK1 PARVA PIK3CB PDGFD RAP1B COL4A4 PIK3R2 PDGFA GRB2 ACTN2 TNN SOS1 MYL7 EGF CAV3 ROCK1 VEGFA MYL12B CRKL MAPK3 COL5A2 BIRC2 MYL9 PDGFRB XIAP IBSP ITGB8 THBS4 HGF LAMC3 LAMB3 PPP1CC HRAS RAC1 THBS2 LAMA3 PIK3R1 LAMB4 PAK6 MAPK1 ITGA2 VWF VAV3 FLT4 RELN ELK1 COL6A6 ACTG1 ITGA6 FN1 PDGFRA CCND2 COL1A1 COL6A3 VEGFB PIK3R3 LAMA1 ZYX ILK TNC BAD AKT2 RAPGEF1 EGFR ITGB6 MAPK8 ACTN3 SHC1 CHAD TNR MYLK2 LAMA5 COL3A1 PAK4 COL11A1 BRAF PDGFB ITGA7 SPP1 LAMA4 CAV1 CCND3 CCND1 ACTN1 ITGA5 ITGA11 PIK3R5 PDPK1 PPP1R12A COL4A1 FLT1 ITGA1 MAPK9 MYL2 ITGB3 ITGAV VTN LAMB1 LAMA2 MET VEGFD VCL PAK2 ITGA9
